Paper: PMC10585196
Gene lists read by software from the paper's tables and supplementary files (Rummagene). Names were converted to human gene symbols, whatever the organism studied; row order is not kept.

Column: CTM2-13-e1450-s002.xlsx-附表1-Differ_Gene
Caption: difference genes were obtained according to the absolute value of logFC > .5 (Table **S1**)  Supporting Information  Click here for additional data file
Genes (108): RHOA, CTBP1, KCNJ10, KCNJ12, SLITRK3, PRKCE, KRAS, PIK3R1, ERC2, CNR1, GABARAP, C1QBP, IGSF9B, ZDHHC3, TPBG, GNAI1, GUCY1A1, NLGN4X, GABRR2, CDH10, KCNJ5, GABRD, GNAI2, PHB2, PIK3R3, PIK3CG, GNG4, SLC6A17, PRKACG, CPLX1, SHC1, PIK3CA, GNG7, KCND3, GNB5, CA7, LRRTM2, CBLN4, PIK3R2, ADCY9, ARRB1, GNG3, GAD1, GNGT2, ADORA2A, RAB3A, ADCY4, PRKAR1B, GNAS, GNB3, NSF, ADCY7, NLGN2, STXBP1, DPEP1, SLC6A11, KCNJ2, PHF24, NF1, SLC6A12, AP2S1, EFNA5, PRKAR1A, SLC6A13, ABHD6, BDNF, LRFN4, PCDH17, GNG13, RAC3, GNGT1, PLAU, GAP43, ADCY8, SLITRK2, PLCL1, GNG11, KCND2, ADHFE1, ADRA1A, MDGA1, GNG2, GNB4, VAMP2, GLRA3, STX1A, CTBP2, PTPRO, JAK2, CLSTN3, ATP2B1, GABRA3, NTRK2, NPY5R, ROCK1, IQSEC3, ERBB4, CA2, KCNJ16, LRFN5, EZH2, NRG1, PTEN, PLCL2, ZDHHC12, KCNJ15, PRKCB, TACR1

Column: CTM2-13-e1450-s001.xlsx-subtype-signature-Gene
Caption: cluster 2 patients showed a significantly worse prognosis compared with non‐cluster 2 patients (Figure **S2**)  Supporting Information  Click here for additional data file
Genes (1830): MCM6, COX6C, COMMD7, PHKG2, SERF2, FANCM, JAM2, GTF2H3, TCEA3, DCN, ZNF672, SELENOK, MRPL54, MOXD1, PMP22, SEM1, UQCRB, GIPC1, PLXNC1, PIP5KL1, ANKIB1, MRPL32, RUMY4, OPLAH, S100P, PRIM2, NOL11, DHX36, DAB2, MPEG1, ZGPAT, RPS26, SPTBN5, GPR174, TMEM63B, PSMB5, ECM2, TLR2, SLC9A9, RAD54L, CACFD1, HPGDS, EMG1, GTPBP8, NECAB3, CD28, CD1C, CAPN12, RPL27A, VSTM4, SUZ12, EIF2S2, MRPL51, CEP78, POP5, PECAM1, ATP5PF, STMN1, ERCC6L, PPP1R16B, CD63, ZNF653, COX7A2L, CPA3, PCDHGB7, HSPE1, BOLA1, GIMAP6, KNSTRN, NCAPD3, SPATA2L, MAOB, GNG7, KCNC3, COXFA4, DPM3, QTRT1, FMNL3, TYMS, TMEM119, PIGQ, GTSE1, MAP2K7, GTPBP3, CDK10, KCND3, CDCA2, WDR90, STXBP2, SYVN1, BICDL2, RIF1, CTDSPL, UQCC3, RASGRP3, RPP30, MIEN1, PCDHGC3, ALYREF, NDUFB8, UQCR10, COPS9, GINS4, P2RY8, TMEM223, POPDC1, LRRC75B, MS4A4E, KRTAP5-1, MROH1, MRPS15, MRPL48, TYK2, TICRR, BUB1, ENGASE, IRAG1, CYCS, NDUFS3, TMEM14B, RNGTT, GNPTAB, MRPL13, TM6SF1, NOL3, RPS6, SIN3B, STK38L, NAPSA, DTYMK, ZNF384, TRAF3IP3, KIF20B, SYTL1, SNX20, CDC42BPG, R3HDM1, RIPOR2, MTLN, GPR19, EIF4G1, KIF14, MRPL21, HSD3B7, BUD31, CHAF1A, MRPL55, TMEM147, MAP3K1, AUNIP, STPG3, CCS, KLRB1, MTMR2, H2AZ1, FAU, NCLN, NDUFC1, CYBRD1, CYP2U1, CCM2, NR3C2, STRAP, ACAP2, INCENP, MPHOSPH9, ECI1, ZFTRAF1, HTR2A, NDUFA9, SYNCRIP, HBS1L, CENPA, EXD3, RPS27A, UBALD1, CTPS1, ASPA, MRPL43, GRID2IP, POP7, REM1, C17orf107, NOXA1, PPDPF, PERM1, VPS29, ZNF366, XTBD1, HINT1, WDR24, FIRRM, A2M, GIMAP8, LARGE2, RAB23, RFWD3, TACC1, SYNE1, TMEM184A, NPM3, ZC3H15, TESPA1, UBL5, DENR, MED16, PARPBP, CNKSR1, METTL26, RPP25L, FGD5, C16orf54, SELENOP, CPSF2, TMEM258, GUCY1A2, E2F6, RAD51AP1, PLK1, GAS2L3, PTS, MAD2L1, TSEN54, ARL8A, RUNX3, RASL12, KIF2C, RPA1, MORC3, KIFC1, P4HTM, MYDGF, STAG1, CYYR1, YES1, ITGAL, TSN, SARNP, KAT2A, SLC12A9, PPP1R35, IPO8, SETBP1, ZNF511, FAM13C, NOL10, MRPS33, SYNPO, F13A1, FBXO30, RPS24, KRTAP5-9, ICAM5, TIMM17B, TMEM14C, NEMP2, RNASE6, MPST, SNAPC2, NDUFC2, HSBP1, NDUFB2, RPL8, RFC5, SYNPO2, RNF168, FBXO45, FBXL8, WDHD1, ZNF25, CGAS, TPX2, TNNT2, NDUFB1, TMEM259, RPL22L1, ATP13A1, ELN, RPS9, TUT1, RPL34, CENPE, NUP62, DCLRE1B, HSCB, CDK1, RPL39, EXO1, EFNA4, IQSEC1, RBMS3, PTPN11, KCNQ3, RRM1, ATP8B4, MRPL11, KCTD13, MRPS28, CCDC124, UBE2G1, KAT2B, LSAMP, NDUFB4, NEK2, ATP6V0B, PCBP4, EEF1B2, MICAL3, AKNA, KLHL6, UHRF1, RPS15A, TTPAL, CTNNBL1, CCDC69, IL7R, ELMO3, ABCA8, ANO8, TNXB, CENPI, CAPN15, RAD51C, LAMTOR4, RAB3B, SELP, MAPK6, CD40LG, SEMA4C, MTFP1, TMT1A, UBE2E3, RFC4, CD34, ATAD3B, COLEC12, MAMDC2, UQCRHL, ARHGAP15, CHCHD5, ATP1B2, SLCO2B1, ZNF831, SCAND1, TPT1, FSCN2, POLA1, NXT1, PLD4, KPNB1, SLIT3, ZFP2, UNC5CL, ESRP2, CIP2A, ANXA6, KDM1A, GGA1, HDAC11, LAMTOR5, INO80E, TCF19, LAMTOR2, MAP4K4, RBL1, PSMA2, ZW10, NUP205, CLK2, NME3, PICK1, SIGLEC6, FOXO1, ATAT1, FLT3, ATP5MJ, MTMR10, PSMB3, FASTK, TUBA1C, COMMD5, ATP5PO, PSMD2, PLPPR4, ATP13A4, RAN, CKAP2L, RUNX1T1, RPL41, CDH15, HDAC2, DNAAF9, RNF4, INMT, GAL, MRPL27, EDF1, TOMM5, DIAPH3, OLFML1, NDUFA12, RING1, PHLDA3, CAMK4, FAT4, SYNE4, ACAP3, KLK12, KRTCAP3, PRDX4, MRPL40, DNAJC14, CDCA8, ZNF707, FIP1L1, JAG2, SNW1, RNF186, NDUFB9, GPR55, REPS1, SMC2, TGFBR3, ITIH5, CDCA5, IFT43, JAK2, WBP11, PRR11, JAGN1, TBX4, NADSYN1, ADAMTSL3, DPP7, MISP3, E2F7, ZFAND2A, ZNF513, MCM5, SPON1, CPLX1, PAXX, RAPGEF5, OIP5, IL10RA, AARSD1, CLDN4, CD226, CCR7, PSENEN, CCDC159, PLXNB3, SELENOH, UTRN, CCDC152, XPNPEP1, TMSB10, BRIP1, RASGRP4, NEK8, CDIN1, CDK5RAP3, MZT2B, PLOD2, CTBP1, RPL37A, RPS20, CCNB2, MYCBP2, CYC1, PRKCB, DOP1A, KCNS2, YAE1, MRPS25, TCF4, HGF, ZG16, IRF7, SLC25A1, IKZF1, PIK3R2, ARHGEF18, ERH, SET, SLIRP, GLRX2, CD37, FAM234A, SPATA20, NUP107, CMKLR1, DBF4, EFTUD2, EEF1E1, LAGE3, GPX4, LRSAM1, COL14A1, SHC2, GANAB, PTPRD, IMMT, AMY2B, IRF8, ANKRD13D, SERBP1, PPM1G, SNX30, ADH1B, TBX5, ATP5MC1, GPRASP1, SAT2, RNF135, HAT1, CPEB4, TMUB1, IFITM10, MARF1, ANGPT1, RGL1, RFXANK, FBXO5, KPNA2, CBX8, TEX48, NAA15, TBKBP1, OLFM1, ECE2, ECRG4, MSANTD3, NENF, RPLP0, FGA, MPND, RPL36, SAP25, AKAP13, MS4A2, KIF18B, PRDX5, CBFA2T3, PATL1, CHCHD2, RAB10, SSRP1, NUFIP1, C1orf159, AP2M1, GADD45GIP1, CD4, HLA-DOA, KLRG1, SNRNP70, MIER2, SMIM26, IRAG2, CDCA3, GATA5, MYL5, AGFG1, SPN, PRPF40A, CCNA2, TRAPPC12, NAA60, NCAPH, BUB3, NUP54, TMEM126A, ZNF521, ZFP92, DNAJC4, PMF1, FRMD4B, TMED3, SUGP1, PRADC1, INPPL1, DVL1, CAMSAP3, PIEZO2, NUSAP1, PRR14, PLCL2, SMPDL3B, CKS1B, ART4, GIGYF1, DYNC2H1, UQCRH, C12orf43, FCMR, SWSAP1, RPL30, COMTD1, EPHA10, TMEM134, CMAS, CADM3, MACROD2, CCNL2, NDUFB11, PYROXD2, NTRK3, DOCK8, CD302, EVI2B, SSNA1, COX7C, DTX2, FCER1A, PHF6, CREBL2, TUBG2, PIK3CG, CHLSN, CD180, TCIRG1, CALML6, RPL13, RSL24D1, CASS4, NUP98, TESMIN, DEPDC1, NAB1, ATP5MC3, ATP5MF, MYLK, MED26, CENPX, NCAPG2, TFRC, HSF4, SKA1, KPNA1, DDX18, EHBP1, CDV3, BRCA1, SRGAP1, GPR82, ANLN, TIMELESS, CLDN15, GNG2, EIF2S1, AHDC1, RHEX, AP5Z1, ATAD5, DAPK3, MRPL41, ERLIN1, MARCHF9, NDUFS8, FCHSD2, RPL35, ZNF441, ORC1, ZHX1-C8orf76, PRPF19, UQCRQ, POLR2J, MMS22L, MASTL, RPS16, ENPP2, TEX10, PIK3R5, CPED1, DECR2, HMGA1, PIK3R6, LSG1, TLR5, APOF, D2HGDH, LMNB2, PRKDC, MPC2, ITPR2, PJA2, IGF2BP3, SMUG1, RBPMS, MAPK8IP3, STX10, LSM4, OXLD1, ZEB2, WDFY4, ATP5F1E, SNX29, EVPL, TUBB, FAM162A, CCR6, AXIN1, NAT9, LMNB1, KCNJ5, CLEC9A, NDUFAB1, XYLT2, ACTL6A, LMNA, ITK, DPYSL2, SLC2A4RG, RAB5IF, MTPN, ZCCHC24, MICALL2, COPS8, ZNF837, GASK1A, RPL29, MTA2, NRDC, FXYD4, DNAJC9, CLDN3, LMF1, MYOCD, RUBCNL, C18orf54, ATP5PD, RPF2, POLR2I, FRY, SNED1, SLC18A2, SMARCD1, ASAP1, RPS10, VEGFD, TNS1, LLGL2, SMIM13, POLA2, CYRIA, PTRHD1, ANKLE2, WNT3, CTSV, ATP5MC2, RPS14, TMEM126B, MRPL12, VPS9D1, SLC34A3, MST1, SLC25A30, ALG14, SCN4B, NEDD8, EPHA3, GGTA1, HAUS6, MSTO1, RPSA, DCST1, SRPK3, CEP131, IL24, RPS3, MRPL38, CDC25A, KIF15, BRF1, CGNL1, IPPK, PRPF4, C19orf53, DYNLL1, PANX1, PDE4A, RPS3A, ATP6V1F, ATRAID, ZNF593, HSD17B10, MFAP4, PGAP3, MRPS21, CCNJL, RFFL, SNRPF, CDK2AP2, MCM3, COX7B, C7, C1QTNF7, GNAI3, POLD3, SLIT2, SPAG5, SBNO1, VEGFA, APBB1IP, UQCC2, RPL5, PDZRN3, RNASEH1, RPL24, FAM53A, ADAMTS8, FDX2, PFDN4, TMED6, IL6ST, SLAMF1, EPHX3, PPIA, RGL3, TBC1D2B, TRIM22, SESN3, HSPB1, MTHFD1L, PHPT1, PYCR2, CENPP, INTS13, KLHL17, CNRIP1, FHL1, HNRNPR, NUDT8, NFATC3, UTP18, RECQL5, STIL, SSH3, NCAPD2, ASIC3, PLEKHN1, LMNTD2, AGPS, NR2F6, ALG10, MAPRE1, FBF1, TRIAP1, ABCC10, TSR1, SETDB2, CEP57L1, ZWILCH, RBIS, SUV39H2, PRIM1, CYSLTR1, RASSF7, MTRF1L, SELENOI, LIN54, NAXE, COA4, HSD11B1L, PACSIN3, PDE5A, ZFP91, INTS11, TUBA1B, PGAM1, SLC39A4, PCSK4, SCNN1D, EXOC5, TOPBP1, RAB8B, SMC3, COL6A6, PSMB4, FXR1, CEP170B, RASGRP2, ADAMTSL2, PFDN6, NDUFB10, DEK, PLCG2, KIF24, DDX23, RFNG, COL6A5, KCTD12, IL33, SGSH, MCM2, NRAS, SDHAF3, CYLD, FGB, BHLHE22, GLB1L2, PRSS16, ATP5F1B, MIX23, GFRA2, MVP, RAB44, MUC21, TRIM11, RTN4RL2, TLCD1, PTGER4, TRMT1, PSMD1, ITGA4, FEN1, RPL35A, CCR4, INPP5D, DHX37, MRPL22, BARD1, EEF1G, PSMC1, RPL18, SHROOM4, ACADVL, PCDH18, RPS6KA2, CACHD1, TMEM150A, TMEM53, ABCA10, ERG, MUC22, TTK, GMPS, NAA10, SNRK, SSR4, CEP120, PEAK1, PSME4, CRTC2, MGP, ARRDC1, SCAMP3, MT-CO3, HMMR, NAIP, ZNF367, CIAO2B, TXNDC17, ROBO2, JTB, BRCA2, DUSP8, KIF11, ARHGEF6, PFDN5, FCRL1, PGGHG, ZMAT3, UQCC5, GIMAP7, PTGDS, FOXM1, ABCA6, RNF208, GTF2A2, HJURP, RRM2, NOP10, SCRN2, EVI5L, SLC38A8, FAM78A, CC2D1A, MRPL17, CNPY2, FAM169A, MTFR2, CENPF, DCUN1D1, BANK1, ARID4A, NUTF2, DGUOK, BBX, POP1, TARS1, LMO3, ADAM15, RPL9, CENPK, SKP2, MED31, P2RY12, BAIAP2, RCBTB2, PSMA4, TCF21, NDUFA11, C2orf76, ATP5MK, MKI67, YBX1, BGLAP, COA8, CHCHD10, ATP5IF1, SACK1D, CKAP5, VRK2, PTCH1, SDC1, NFATC4, HAX1, CSE1L, QSER1, CYFIP2, RPL14, TMA7, DOCK7, TELO2, AMN, ACBD4, BTK, TXN, FBLN5, PWP1, TNFSF8, IL16, NDC1, SRCIN1, LTBP2, CHRDL1, IMPDH1, CDCA4, ACTR3, GNPTG, KPNA4, PSMB6, MSH2, PXK, TMEM120A, AURKAIP1, BUB1B, RPS15, USP37, FUCA2, CHCHD1, GPR65, PRR36, EBP, ANAPC1, FN3K, YWHAQ, TIMM8B, SNRPB, PPIB, CCL14, RANGRF, WDR43, ABHD11, DCAF15, XCR1, EEF1AKMT1, ALG5, LRRC45, BTLA, ANO9, DOCK2, TRA2B, ZGLP1, CR1, ATP5MF-PTCD1, RSRC1, SMNDC1, FGD2, PDGFRA, LZTS2, STARD10, POLR2K, FIS1, AURKA, PSMC3IP, AGPAT2, YEATS2, RABEP2, MEOX2, CSF1R, YWHAG, RAB24, DDT, XKR8, PRG4, SNX21, XRCC5, MRPL34, MTHFD2, AP1M2, NEMP1, FANCC, PREX2, NFATC2, RGS5, PREX1, MIB2, ACTR2, NDUFA8, XPOT, DPM2, RIC8B, TMEM256, VWF, COX5B, FAM89B, BMAL2, PWWP2B, COX4I1, E4F1, RPL36A, HAUS2, CFAP410, BORA, PIK3IP1, GIMAP4, RPS29, ZNF490, WDR53, NACC1, GFM1, HGD, ABCE1, CD84, RPS13, ABCD2, CFAP221, SUSD6, CHD9, NDNF, PSMG3, CDK2, ITGB1, DENND4A, PMVK, NDUFS5, DOHH, DLC1, MRC1, TIMM10, LNPEP, COX6A1, KBTBD8, COX7A2, OGN, RPLP1, RPL32, USP14, FAAH, TDG, COX14, CDK6, ZNF414, AKR1C3, RCSD1, MED15, TREX2, DEPDC1B, NFIX, XPO1, SH2D3A, TJAP1, INO80B, ELOB, CYREN, FGL2, SKA3, MCM10, PRKRIP1, SF3B5, TACC3, ANKRD23, PGR, APC, PIK3CA, ZNF639, PRDM4, NPEPL1, GTF3A, TENT5C, CD22, LSM2, GHR, SPARCL1, CXCL12, CIAO3, SAP30L, USP1, DNM1L, GNA13, PBXIP1, SHARPIN, NDUFA7, MYL6, SF3A3, WSB2, SNRNP200, FLI1, KIFC2, EPOR, DSCC1, RAB3A, PPP1R12A, DUS1L, TFDP1, CBARP, PET100, REEP6, SORBS1, TUB, MARS1, SAMD10, PKNOX2, COX6B1, EMC9, ATP1A2, UBE2S, UCN, SCIMP, MAP3K3, NDUFB3, CTSG, EPB41L2, SLC38A1, CCT4, B3GNT5, DMXL1, IDUA, COMMD3, C2orf69, TMC6, SART3, RPL38, MAPKAPK2, CCDC24, POLQ, TLR10, TRIP6, PAK2, GPR63, FAAP24, RNF225, ROMO1, TLR4, PCSK5, CCR2, FBXW4, NFASC, ASAP2, ATP2C1, TNPO1, GSTM5, NCAPG, PRKG1, CRIP2, HS3ST2, MEF2C, LRP12, CDC6, NKX2-1, CHCHD3, PURA, SASS6, RACGAP1, KIF23, SLC49A3, ATP13A3, NEDD1, ITGA9, ZEB1, PLK4, CENPN, RARA, P2RY13, SCRIB, ATP5MG, GABRA3, NDUFV2, ISYNA1, CACNA1C, MUSK, TEPSIN, RGS18, PIMREG, CNR2, SAP18, SFTA2, WDR83, ANAPC11, ARHGAP6, STAP1, FGL1, NPW, ABHD14A, CEP55, FXYD3, PARD3B, CPS1, DBNDD1, BLOC1S1, FHIP2B, MYH11, GALK1, COX5A, SS18L2, PRC1, PSME3, TMEM141, PRSS27, C1orf35, LRRK2, ASPM, UBA2, CMC1, MTIF2, UXT, PPP1R12B, YARS2, CACNB1, ZNHIT1, SPIN4, DUSP23, EPS8L2, HOOK2, FCSK, SLC22A31, KIF18A, DYNLT1, SDF2L1, ZDHHC11, AMIGO3, SGO2, RPS21, PLXDC2, MCRIP2, HASPIN, PODN, ELOC, RPS5, RPL31, TXNIP, ORMDL2, PCLAF, ORMDL3, FRS3, IARS1, TTL, TM7SF2, ENTPD1, MOB1A, GLI1, MCM4, FOLR2, GAPT, BLM, ROS1, C19orf18, INAFM1, DLGAP5, GAS7, ZNF697, RAI2, NDUFA13, POLR1H, GRAP2, KRTCAP2, SLC23A3, NDC80, ETV2, TMPO, RHOJ, CIB1, UQCRC1, ST3GAL5, ZNF175, CLEC17A, SCN7A, NHSL2, SLC8A1, FYTTD1, LDB2, PRSS8, CDC25C, SAMD1, SH2B3, BICD1, CCNQ, NUP153, RPS17, GPR34, ZNF341, MTBP, CDC27, ARHGAP25, GLI4, SASH3, RPL7A, TLR7, TRAPPC2L, SLC7A1, COA3, RPL12, SLAMF6, MGRN1, N4BP2L1, AUP1, BPIFA2, ZNF512B, GNG5, PLEKHH3, SRSF9, PCDH17, ARHGAP40, SCNM1, PDZD7, CBR1, RPLP2, SMDT1, TMEM273, CKS2, TIPIN, TMEM185B, LAMA2, PPAN, CA5A, CERT1, TBC1D31, TTF2, ABI3BP, DDR2, TTC4, FANCI, SLC16A1, SAE1, KNL1, PRDM6, ATP5ME, CENPW, SHROOM1, WFDC10B, LSM7, RPL18A, BRI3BP, POLE4, RUMY2, NDUFA1, PYM1, RCAN2, DTL, KMT5A, GAB3, B4GALT6, CLSPN, SUPT16H, SLC38A10, SMIM22, MELK, PPP1R16A, TMC4, CD5, FHOD1, HPSE2, SIRT7, BRAT1, C8orf82, MCM8, CDK11A, CHADL, MCM7, FGF7, ROGDI, ABCA9, NDUFB7, SENP1, VTA1, MSH6, JAML, TASL, SLC27A5, ZNF205, LUC7L, RPL13A, TMEM175, SIVA1, MRPL57, TGFBR2, RECQL, KIF4A, ARHGAP45, RHPN1, RYR2, NDUFA3, RORA, MPP3, CHEK1, BOLA3, ECHDC2, SURF1, MRPS26, SLC2A1, RNF125, SAPCD1, MAP1S, HERC1, HLF, ZNF540, CBX7, SCAMP4, CARD8, NEIL1, EXOSC4, EIF5A, CNOT6L, TCP1, DHRS11, SNRPD2, ZNF316, C1orf226, PARP10, AKAP8L, MIF, ITGBL1, VRK1, UQCR11, PTK2B, NCBP1, ITM2A, RPL27, DLX4, ANKRD44, TMEM208, P2RY14, PHB2, YWHAB, NAA38, SSBP4, ABCA7, SEC61B, DDIAS, VCF1, GUCY1A1, RPS7, SGSM2, LYAR, HMCN1, NAB2, LY9, CERKL, CEP85L, CENPO, SMC4, TRMT112, ANKS3, CIITA, DIP2B, IQGAP2, GSTP1, EML3, CPQ, CAND1, KGD4, SENP2, DOCK10, MMRN1, SLC25A29, MICOS13, RPS8, MRPL58, CUL2, LIPA, YPEL3, SLC6A15, DPY30, NCKAP1L, RTTN, PTGES3, FRZB, PCNA, APOM, CNOT9, SSX2IP, MROH6, COX17, HIGD1A, CKAP2, MCC, CD200R1, MOSPD3, WDR76, MSRB1, FMC1, NALCN, UNG, RPS11, CCDC77, LMOD1, CMC2, DEFB1, NUP37, SLC25A23, SAAL1, SHCBP1, CLCF1, AOC3, NSMCE2, POFUT1, SCX, PGM2, P2RY10, IRF3, USP5, TRIP13, C12orf57, MCMBP, ZNF692, HDC, ADAM17, ARHGAP31, EGR4, ATAD2, FBXL6, BANF1, RHBDF1, ETS1, AP1AR, SGO1, NME1, ANTKMT, RHBDL1, EME2, FAM111B, NDUFA2, TZMP1, ITGA8, RAB11B, NLRP5, SSR2, E2F8, CD1E, CTSO, ZBTB48, RAB40C, GDF10, PSMD7, SMCO3, PLCL1, ESPL1, EMC1, RBBP8NL, ZC3H3, GINS3, ARHGAP11A, DCST2, SMS, NAA50, FUNDC2, ITPKA, FAM13B, ATP2B1, HELLS, PIK3R1, RAB35, VPS13C, LRPPRC, PTPRC, BCL11B, NRBP2, CACNB3, SNRPG, C1QBP, ATP5F1C, CDH23, GFRA1, COA6, CENPH, PABPC1L, MRPL15, FHL5, TBCCD1, EPB41L4A, RBX1, RNF224, ECT2, TMPRSS9, C8orf76, FANCD2, DGAT1, FANCB, RTL5, TMEM63A, HNRNPL, TARBP2, PLEKHA2, TBC1D24, CSNK1D, CRACR2B, RPS19, ERBB2, SMC1A, RPS18, NLRC3, MRPL52, GEMIN7, TRADD, PDCD5, RASSF2, INSL4, RNF181, BTG2, MSRB2, RBL2, FAAP100, PLSCR4, CASP8AP2, SGCA, PSMD12, QTGAL, HDAC10, TSACC, CLEC10A, MARCHF1, PAQR6, SVEP1, CDC7, ZSWIM4, GMEB2, MPDU1, MAN1C1, KCMF1, MUC1, FOXD4L1, CREBRF, AFG2A, HYKK, FMO2, PSRC1, RASSF5, TMEM161A, BMP2K, ARPC3, TPI1, OST4, NRIP2, HDDC2, HID1, CELF2, COX8A, POMP, CCDC167, TMTC3, CSF2RB, RHOT2, CAPN8, UBA6, TAGAP, CSGALNACT2, VPS13D, SPC25, GIMAP1, NSD2, SMARCAL1, ARL6IP6, MRPS12, C8G, TRIM65, ZDHHC11B, ZNF444, ANKRD24, RUMY1, SLC39A5, ALOX15B, ACKR1, FAAP20, WIPF1, RFC3, GTF3C3, BCAM, VANGL1, POPDC3, SPDL1, ADCK5, TRANK1, SCML4, SLC50A1, CX3CR1, MIMS1, SMARCA2, MSANTD1, CENATAC, GSTO1, SEPTIN4, PSMD11, MICOS10, MAF, BNIP1, OPA1, AMBP, TESC, RAD51, ESCO2, LRRC42, UNC5C, AGRN, SYNE3, ICAM3, ULK3, TLE2, BOLA2, C14orf119, MAP3K6, ADAMTS13, KHDRBS1, CBX4, HGS, LDLRAD4, KIF3C, ARHGAP30, R3HDM4
